Paper: PMC12748202
Source: Rummagene, which extracts columns of genes from supplementary tables. Genes are given as human symbols even where the study used another organism, and not in the table's order.

Column: Table_1.xlsx-Table_S5-Unnamed_1
Genes (10): ABCG2 AKT1 APP AR CDK1 EGFR PLG PTGS2 SRC TOP1
